Paper: PMC7173933 (part 2 of 4)
Gene lists read by software from the paper's tables and supplementary files (Rummagene). Names were converted to human gene symbols, whatever the organism studied; row order is not kept.

Column: ppat.1008408.s005.xlsx-CD8_T-Ensembl_ID
Genes (430): ADAR, AIDA, AIM2, ALDOA, ANXA2R, APOBEC3G, APOL1, APOL2, APOL3, APOL6, ARGLU1, ARHGEF3, ARID5A, ARLN, ARSG, ATM, AZI2, B2M, BAK1, BAZ1A, BBX, BCL2L14, BIN2, BIRC3, BNIP3, BNIP3L, BST2, BTF3, BTN3A1, C12orf57, C6orf62, CALCOCO2, CARD16, CASP1, CASP4, CAST, CBX7, CCR7, CD164, CD38, CD3G, CD48, CD52, CD53, CD68, CD69, CD74, CD96, CDC42SE2, CHMP5, CHST12, CHURC1, CIMAP1B, CISH, CLEC2B, CLEC2D, CLIP1, CMC1, CMPK2, CNDP2, CNP, COX7A2, CREM, CTSS, CXCL10, CYLD, CYTIP, DAPP1, DDX60, DDX60L, DERL1, DGLUCY, DHX58, DNAJA1, DNPEP, DNPH1, DPEP2, DRAP1, DTX3L, DUSP5, DYNLL1, DYNLT1, ECE1, EEF1A1, EEF1B2, EEF2, EHD4, EIF1AY, EIF2AK2, EIF3D, EIF3L, ELF1, EMP3, ENO1, EPSTI1, ERAP2, ETV7, EVI2B, EVL, EXOC2, FAM162A, FAS, FASLG, FAU, FBXO6, FGFBP2, FTL, FXYD5, GADD45B, GAPDH, GBP1, GBP2, GBP3, GBP4, GBP5, GBP7, GCNT2, GGA1, GIMAP1, GIMAP2, GIMAP4, GIMAP5, GIMAP7, GLRX, GNG5, GPBP1, GPR155, GPSM3, GPX4, GSDMD, GSTK1, GZMH, H3-3B, HAPLN3, HCST, HELB, HELZ2, HERC5, HERC6, HEXD, HIF1A, HK1, HLA-A, HLA-B, HLA-C, HLA-E, HLA-F, HM13, HNRNPA1, HOPX, HSH2D, HSPA8, ICAM2, IFI16, IFI27, IFI35, IFI44, IFI44L, IFI6, IFIH1, IFIT1, IFIT2, IFIT3, IFITM1, IFITM2, IFITM3, IFNG, IL10RA, IL15RA, IPCEF1, IRF1, IRF2, IRF7, IRF9, ISG15, ISG20, ITGB2, KARS1, KLF10, KLRB1, KLRG1, KPNA5, KPNB1, L3MBTL3, LAG3, LAMP3, LAP3, LDHA, LDHB, LGALS3BP, LGALS9, LITAF, LMO4, LPIN2, LY6E, LY96, LYAR, MDK, MFSD11, MIER1, MIF, MKRN1, MLKL, MOB1A, MOV10, MT2A, MTHFD2, MVP, MX1, MX2, MYL12A, MYO1F, N4BP1, NABP1, NACA, NAP1L1, NAPA, NDUFA9, NDUFV2, NEXN, NKG7, NMI, NPM1, NRDC, NT5C3A, NUB1, NUCB1, OAS1, OAS2, OAS3, OASL, ODF2L, OGFR, OPTN, P4HA1, PARP10, PARP11, PARP12, PARP14, PARP9, PCGF5, PCSK7, PDE4B, PDIA6, PFDN5, PGAM1, PGAP1, PGK1, PHF11, PIM2, PKM, PLAAT4, PLAC8, PLSCR1, PMAIP1, PML, PNPT1, POMP, POU2F2, PPM1K, PPP1CC, PPP1R14B, PRDX4, PRKD2, PRR5, PSMA2, PSMA3, PSMA4, PSMA5, PSMB10, PSMB8, PSMB9, PSME1, PSME2, PTMA, PTPN1, PTRHD1, RAB37, RACK1, RALB, RASGRP3, RBCK1, RBL2, RBM7, RBPJ, RGS1, RIGI, RNF213, RPL10, RPL10A, RPL11, RPL13A, RPL14, RPL15, RPL17, RPL18, RPL18A, RPL19, RPL21, RPL22, RPL23, RPL23A, RPL24, RPL26, RPL27, RPL27A, RPL3, RPL30, RPL31, RPL32, RPL34, RPL35A, RPL36A, RPL4, RPL41, RPL5, RPL6, RPL7, RPL7A, RPL9, RPS11, RPS13, RPS14, RPS15A, RPS18, RPS19, RPS21, RPS23, RPS26, RPS27, RPS27A, RPS28, RPS3, RPS3A, RPS4X, RPS4Y1, RPS5, RPS6, RPS7, RPS8, RPS9, RSAD2, RTP4, S100A4, S100A6, SAMD9, SAMD9L, SAMHD1, SAT1, SDHA, SEC61G, SETX, SH3BGRL3, SHFL, SLC25A6, SLC71A1, SLFN12L, SLFN5, SMCHD1, SOBP, SP100, SP110, SP140, SPATS2L, SQOR, STAT1, STAT2, STOM, STX11, STX17, SUB1, SYNE2, TANK, TAP1, TAP2, TAPBP, TARBP1, TCAF2, TENT5A, TFG, TMEM123, TMEM126B, TMEM140, TMEM59, TMSB10, TMSB4X, TMX1, TNFRSF14, TNFSF10, TNFSF13B, TNK2, TOP1, TPI1, TPT1, TRAF3IP3, TRAFD1, TRANK1, TRAT1, TREX1, TRIM21, TRIM22, TRIM25, TRIM38, TRIM5, TRIM56, TTC21A, TYMP, UBA52, UBALD2, UBC, UBE2D3, UBE2L3, UBE2L6, UCP2, UQCRB, USP15, USP18, UTRN, VAMP5, VMP1, WARS1, WIPF1, XAF1, XRN1, ZBP1, ZC3HAV1, ZCCHC2, ZNF148, ZNF267, ZNFX1

Column: ppat.1008408.s005.xlsx-CD8_T-hgnc_names
Genes (443): ADAR, AIDA, AIM2, ALDOA, ANXA2R, APOBEC3G, APOL1, APOL2, APOL3, APOL6, ARGLU1, ARHGEF3, ARID5A, ARLN, ARSG, ATM, AZI2, B2M, BAK1, BAZ1A, BBX, BCL2L14, BIN2, BIRC3, BNIP3, BNIP3L, BST2, BTF3, BTN3A1, C12orf57, C6orf62, CALCOCO2, CARD16, CASP1, CASP4, CAST, CBX7, CCL5, CCR7, CD164, CD38, CD3G, CD48, CD52, CD53, CD68, CD69, CD74, CD96, CDC42SE2, CHMP5, CHST12, CHURC1, CIMAP1B, CISH, CLEC2B, CLEC2D, CLIP1, CMC1, CMPK2, CNDP2, CNP, COX7A2, CREM, CTSS, CXCL10, CYLD, CYTIP, DAPP1, DDX60, DDX60L, DERL1, DGLUCY, DHX58, DNAJA1, DNPEP, DNPH1, DPEP2, DRAP1, DTX3L, DUSP5, DYNLL1, DYNLT1, ECE1, EEF1A1, EEF1B2, EEF2, EHD4, EIF1AY, EIF2AK2, EIF3D, EIF3L, ELF1, EMP3, ENO1, EPSTI1, ERAP2, ETV7, EVI2B, EVL, EXOC2, FAM162A, FAS, FASLG, FAU, FBXO6, FGFBP2, FTL, FXYD5, GADD45B, GAPDH, GBP1, GBP2, GBP3, GBP4, GBP5, GBP7, GCNT2, GGA1, GIMAP1, GIMAP2, GIMAP4, GIMAP5, GIMAP7, GLRX, GNG5, GPBP1, GPR155, GPSM3, GPX4, GSDMD, GSTK1, GZMH, H3-3B, HAPLN3, HCST, HELB, HELZ2, HERC5, HERC6, HEXD, HIF1A, HK1, HLA-A, HLA-B, HLA-C, HLA-E, HLA-F, HM13, HNRNPA1, HOPX, HSH2D, HSPA8, ICAM2, IFI16, IFI27, IFI35, IFI44, IFI44L, IFI6, IFIH1, IFIT1, IFIT2, IFIT3, IFITM1, IFITM2, IFITM3, IFNG, IL10RA, IL15RA, IPCEF1, IRF1, IRF2, IRF7, IRF9, ISG15, ISG20, ITGB2, KARS1, KLF10, KLRB1, KLRG1, KPNA5, KPNB1, L3MBTL3, LAG3, LAMP3, LAP3, LDHA, LDHB, LGALS3BP, LGALS9, LITAF, LMO4, LPIN2, LY6E, LY96, LYAR, MDK, MFSD11, MIER1, MIF, MKRN1, MLKL, MLLT6, MOB1A, MOV10, MT-ATP6, MT-CO1, MT-CO2, MT-CO3, MT-CYB, MT-ND1, MT-ND2, MT-ND4, MT-ND5, MT2A, MTHFD2, MVP, MX1, MX2, MYL12A, MYO1F, N4BP1, NABP1, NACA, NAP1L1, NAPA, NDUFA9, NDUFV2, NEXN, NKG7, NMI, NPM1, NRDC, NT5C3A, NUB1, NUCB1, OAS1, OAS2, OAS3, OASL, ODF2L, OGFR, OPTN, P4HA1, PARP10, PARP11, PARP12, PARP14, PARP9, PCGF5, PCSK7, PDE4B, PDIA6, PFDN5, PGAM1, PGAP1, PGK1, PHF11, PIM2, PKM, PLAAT4, PLAC8, PLSCR1, PMAIP1, PML, PNPT1, POMP, POU2F2, PPM1K, PPP1CC, PPP1R14B, PRDX4, PRKD2, PRR5, PSMA2, PSMA3, PSMA4, PSMA5, PSMB10, PSMB8, PSMB9, PSME1, PSME2, PTMA, PTPN1, PTRHD1, RAB37, RACK1, RALB, RASGRP3, RBCK1, RBL2, RBM7, RBM8A, RBPJ, RGS1, RIGI, RNF213, RPL10, RPL10A, RPL11, RPL13A, RPL14, RPL15, RPL17, RPL18, RPL18A, RPL19, RPL21, RPL22, RPL23, RPL23A, RPL24, RPL26, RPL27, RPL27A, RPL3, RPL30, RPL31, RPL32, RPL34, RPL35A, RPL36A, RPL4, RPL41, RPL5, RPL6, RPL7, RPL7A, RPL9, RPS11, RPS13, RPS14, RPS15A, RPS18, RPS19, RPS21, RPS23, RPS26, RPS27, RPS27A, RPS28, RPS3, RPS3A, RPS4X, RPS4Y1, RPS5, RPS6, RPS7, RPS8, RPS9, RSAD2, RTP4, S100A4, S100A6, SAMD9, SAMD9L, SAMHD1, SAT1, SDHA, SEC61G, SETX, SH3BGRL3, SHFL, SLC25A6, SLC71A1, SLFN12L, SLFN5, SMCHD1, SOBP, SP100, SP110, SP140, SPATS2L, SQOR, STAT1, STAT2, STOM, STX11, STX17, SUB1, SYNE2, TANK, TAP1, TAP2, TAPBP, TARBP1, TCAF2, TENT5A, TFG, TMEM123, TMEM126B, TMEM140, TMEM59, TMSB10, TMSB4X, TMX1, TNFRSF14, TNFSF10, TNFSF13B, TNK2, TOP1, TPI1, TPT1, TRAF3IP3, TRAFD1, TRANK1, TRAT1, TREX1, TRIM21, TRIM22, TRIM25, TRIM38, TRIM5, TRIM56, TTC21A, TXNIP, TYMP, UBA52, UBALD2, UBC, UBE2D3, UBE2L3, UBE2L6, UCP2, UQCRB, USP15, USP18, UTRN, VAMP5, VMP1, WARS1, WIPF1, XAF1, XRN1, ZBP1, ZC3HAV1, ZCCHC2, ZNF148, ZNF267, ZNFX1

Column: ppat.1008408.s005.xlsx-Monocytes-Ensembl_ID
Genes (730): ABCC3, ABI1, ACOD1, ACP2, ACP5, ACTB, ACTG1, ADA2, ADAM19, ADAM8, ADAMDEC1, ADAR, ADGRE5, ADISSP, ADM, ADPGK, AHNAK, AIF1, AIFM2, AIM2, AK2, AK4, ANAPC11, ANKRD22, ANXA2, AP1S2, AP2S1, APLP2, APOBEC3A, APOBEC3B, APOC1, APOE, APOL1, APOL2, APOL3, APOL4, APOL6, ARHGAP24, ARHGDIB, ARID5A, ARL4C, ARL5B, ARL8B, ARNT2, ARRB2, ASGR1, ASRGL1, ATF5, ATP13A3, ATP5F1E, ATP5MC2, ATP5ME, ATP5MF, ATP5MG, ATP5MJ, AVPI1, B2M, B4GALT5, BANF1, BAZ1A, BBLN, BCL2A1, BCL2L14, BIRC3, BLVRA, BMAL2, BRCA2, BRK1, BST2, BTF3, BTG1, C19orf53, C1orf162, C2, C3AR1, C5AR1, C5orf15, CALHM6, CALM2, CARD16, CASP1, CASP4, CCDC50, CCDC88A, CCL19, CCL2, CCL20, CCL8, CCND2, CCR2, CCR7, CCRL2, CD14, CD274, CD302, CD36, CD38, CD4, CD40, CD52, CD53, CD59, CD80, CD83, CD9, CDC42EP2, CDC42SE2, CDKN1A, CFB, CFLAR, CHCHD7, CHMP5, CIAO2A, CKAP4, CKLF, CLEC10A, CLEC12A, CLEC4A, CLEC4E, CLIC4, CMPK2, CNBP, CNDP2, CNPY3, COMMD6, COPS9, CORO1C, COTL1, COX16, COX4I1, COX5B, COX6B1, COX8A, COXFA4, COXFA4L3, CREG1, CRTAP, CSF1R, CSF2RB, CSRNP1, CSTA, CSTB, CTDNEP1, CTNNBL1, CTSL, CUL1, CXCL10, CXCL11, CXCL5, CXCL9, CYBB, CYP27A1, CYP27B1, CYSTM1, DAB2, DAPP1, DCXR, DDX60, DDX60L, DENND1B, DENND4A, DENND5A, DESI1, DGCR6L, DHRS9, DHX58, DNAAF1, DNAJA1, DNAJB6, DNAJC7, DNPH1, DOK2, DPEP2, DPM3, DPYSL2, DRAM1, DTX3L, DUSP2, DYNLL1, DYNLT1, EBI3, EDN1, EEF1B2, EEF1D, EGLN3, EHD1, EID1, EIF2AK2, EIF3L, EIF4B, EIF4EBP1, ELOB, EMP3, ENG, ENO1, EPSTI1, EREG, ETV3, ETV7, EVI2A, EVI2B, FABP3, FABP5, FAM177A1, FAS, FAU, FBP1, FBXO6, FCER1G, FCGR1A, FCGRT, FCN1, FFAR2, FIS1, FMNL2, FNDC3B, FNIP2, FPR3, FSD1L, FTL, FXYD5, G0S2, GABARAP, GBP1, GBP2, GBP3, GBP4, GBP5, GBP7, GCH1, GGT5, GIMAP4, GIMAP5, GK, GLIPR1, GMFG, GNAI2, GNAQ, GNB4, GOLGA4, GPNMB, GPX1, GPX4, GRAMD1A, GRAMD4, GRN, GSN, GSTP1, GTPBP1, GYPC, H2AZ1, H3-3A, HAPLN3, HCAR3, HCST, HELZ2, HERC5, HERC6, HESX1, HEXB, HLA-A, HLA-B, HLA-C, HLA-DMA, HLA-DMB, HLA-E, HLA-F, HMGB1, HMGN2, HNMT, HSD17B4, HSH2D, ICAM1, IDO1, IDO2, IFI27, IFI27L2, IFI35, IFI44, IFI44L, IFI6, IFIH1, IFIT1, IFIT2, IFIT3, IFIT5, IFITM1, IFITM2, IFITM3, IFNG, IGF2BP2, IL10RA, IL15, IL15RA, IL18BP, IL1B, IL1RN, IL27, IL2RA, IL31RA, IL32, IL4I1, IL7R, INHBA, INSIG2, IRF1, IRF2BP2, IRF4, IRF7, IRF8, IRF9, ISG15, ISG20, JAK2, JAKMIP2, JAML, KARS1, KCNJ2, KIAA0040, KIAA0930, KIF22, KLF6, LAMP3, LAMP5, LAMTOR2, LAMTOR4, LAP3, LCP2, LDLR, LGALS1, LGALS2, LGALS3, LGALS3BP, LGALS9, LILRB1, LILRB4, LIMD2, LIMK2, LIMS1, LIPA, LITAF, LMNB1, LPIN2, LRP1, LRP12, LSM6, LST1, LTA4H, LY6E, LY86, LYN, LYZ, MACROH2A1, MAP3K8, MARCO, MCEMP1, MCOLN2, MEAF6, MICOS10, MIF, MIS18BP1, MNDA, MOB3B, MRPL51, MS4A6A, MSC, MT1E, MT1F, MT1G, MT1H, MT1M, MT2A, MTF1, MTHFD2, MUC1, MX1, MX2, MYL12A, MYL6, MYO1F, MYO1G, N4BP2L1, NAA38, NABP1, NACA, NAMPT, NAPA, NBN, NCF1, NDUFA1, NDUFA11, NDUFA2, NDUFA3, NDUFB1, NDUFB2, NDUFB7, NDUFB9, NDUFS5, NDUFS6, NEMP1, NFKB1, NFKB2, NFKBIA, NFKBIZ, NIBAN1, NINJ1, NMI, NOP10, NPC2, NRP2, NT5C3A, NUB1, NUDT1, NUP214, NUP62, OAS1, OAS2, OAS3, OASL, OAZ1, OLR1, OPTN, OSBPL9, OST4, OTOA, P2RX4, P4HA1, PABPC4, PARP12, PARP14, PARP9, PARVG, PCGF5, PDCD1LG2, PDE4B, PDE4DIP, PELI1, PET100, PFDN5, PFKFB3, PFKP, PGAP1, PHF11, PID1, PIK3AP1, PIM3, PKIB, PKIG, PLAAT4, PLAUR, PLD3, PLEK, PLSCR1, PLXDC2, PMAIP1, PML, PNPT1, PNRC1, POLR2J, POLR2L, PPA1, PPDPF, PPM1K, PPP1R15A, PPT1, PRAM1, PRCP, PRDX1, PRRG4, PSAP, PSEN1, PSMA2, PSMA4, PSMA5, PSMA6, PSMB10, PSMB8, PSMB9, PSME1, PSME2, PSTPIP2, PTGER4, PTGS2, PTMA, PTPN1, PTPN2, PYCARD, RAB29, RAB3D, RAB8A, RAB8B, RAP2B, RAPGEF2, RBCK1, RBM7, RCBTB2, RCN1, RELA, RFTN1, RGL1, RGS2, RHEBL1, RHOF, RHOH, RIGI, RILPL2, RIN3, RIPK2, RNASE1, RNASE6, RNF114, RNF130, RNF19B, RNF213, RNF7, RPL10, RPL10A, RPL11, RPL13A, RPL14, RPL15, RPL18A, RPL19, RPL21, RPL22, RPL23, RPL23A, RPL24, RPL26, RPL27, RPL27A, RPL29, RPL3, RPL30, RPL31, RPL32, RPL34, RPL35, RPL35A, RPL36, RPL36A, RPL37, RPL37A, RPL38, RPL39, RPL4, RPL41, RPL5, RPL6, RPL7, RPL7A, RPL8, RPL9, RPLP0, RPLP1, RPLP2, RPS10, RPS11, RPS12, RPS13, RPS14, RPS15A, RPS16, RPS18, RPS19BP1, RPS21, RPS23, RPS24, RPS25, RPS26, RPS27, RPS27A, RPS28, RPS29, RPS3, RPS3A, RPS4X, RPS5, RPS6, RPS7, RPS8, RPS9, RSAD2, RSU1, S100A4, S100A6, SAMD4A, SAMD9, SAMD9L, SAMSN1, SAR1A, SAT1, SDC2, SDC4, SELENOH, SEMA4A, SEPTIN9, SERF2, SERPINA1, SERPINB9, SERPING1, SFT2D2, SGK1, SH3BGRL, SH3BGRL3, SH3KBP1, SHFL, SIGLEC1, SIVA1, SLAMF1, SLAMF7, SLC25A37, SLC25A6, SLC2A3, SLC2A6, SLC31A2, SLC38A5, SLC39A8, SLC41A1, SLC41A2, SLC44A1, SLC7A5, SLFN5, SMDT1, SNX10, SOCS3, SORL1, SP100, SP110, SPARC, SPATS2L, SQOR, SRGN, SRI, SRPK2, SSTR2, ST13, ST3GAL6, STAT1, STAT2, STAT3, STK17A, STMP1, STOM, STX10, STX11, SUCNR1, SYNPO2, TANK, TAP1, TAP2, TAPBP, TBK1, TBXAS1, TDRD7, TFEC, TGM2, TIFA, TIMM8B, TIMP2, TKT, TLR5, TMA7, TMEM106A, TMEM140, TMEM14C, TMEM256, TMEM38B, TMSB4X, TNF, TNFAIP2, TNFAIP3, TNFAIP6, TNFAIP8, TNFSF10, TNFSF13B, TNIP1, TNIP3, TNNT1, TOMM7, TPT1, TRAF1, TRAFD1, TRAPPC1, TREM2, TREX1, TRIM14, TRIM22, TRIM25, TRIP10, TRMT1, TSPO, TXN, TYMP, TYROBP, UBA52, UBC, UBD, UBE2L6, UBE2Z, UBL5, UBXN11, UQCR10, UQCR11, UQCRB, UQCRH, UQCRQ, USP18, VAMP5, VAMP8, VAT1, VCAN, VSIR, WARS1, WDR83OS, WSB1, XAF1, XRN1, YBX1, ZBED11, ZBP1, ZBTB43, ZC3H12A, ZC3HAV1, ZFP36L1, ZFP36L2, ZNF267, ZNFX1, ZNHIT1, ZYX

Column: ppat.1008408.s005.xlsx-Monocytes-hgnc_names
Genes (748): ABCC3, ABI1, ACOD1, ACP2, ACP5, ACTB, ACTG1, ADA2, ADAM19, ADAM8, ADAMDEC1, ADAR, ADISSP, ADM, ADPGK, AHNAK, AIF1, AIFM2, AIM2, AK2, AK4, ANAPC11, ANKRD22, ANXA2, AP1S2, AP2S1, APLP2, APOBEC3A, APOBEC3B, APOC1, APOE, APOL1, APOL2, APOL3, APOL4, APOL6, ARHGAP24, ARHGDIB, ARID5A, ARL4C, ARL5B, ARL8B, ARNT2, ARRB2, ASGR1, ASRGL1, ATF5, ATP13A3, ATP5F1E, ATP5MC2, ATP5ME, ATP5MF, ATP5MG, ATP5MJ, AVPI1, B2M, B4GALT5, BANF1, BAZ1A, BBLN, BCL2A1, BCL2L14, BIRC3, BLVRA, BMAL2, BRCA2, BRK1, BST2, BTF3, BTG1, C19orf53, C1orf162, C2, C3AR1, C5AR1, C5orf15, CALHM6, CALM2, CARD16, CASP1, CASP4, CCDC50, CCDC88A, CCL19, CCL2, CCL20, CCL3, CCL3L1, CCL4, CCL4L2, CCL5, CCL8, CCND2, CCR2, CCR7, CCRL2, CD14, CD274, CD302, CD36, CD38, CD4, CD40, CD52, CD53, CD59, CD80, CD83, CD9, CDC42EP2, CDC42SE2, CDKN1A, CFB, CFLAR, CHCHD7, CHMP5, CIAO2A, CKAP4, CKLF, CLEC10A, CLEC12A, CLEC4A, CLEC4E, CLIC4, CMPK2, CNBP, CNDP2, CNPY3, COMMD6, COPS9, CORO1C, COTL1, COX16, COX4I1, COX5B, COX6B1, COX8A, COXFA4, COXFA4L3, CREG1, CRTAP, CSF1R, CSF2RB, CSRNP1, CSTA, CSTB, CTDNEP1, CTNNBL1, CTSL, CUL1, CXCL10, CXCL11, CXCL5, CXCL9, CYBB, CYP27A1, CYP27B1, CYSTM1, DAB2, DAPP1, DCXR, DDX60, DDX60L, DENND1B, DENND4A, DENND5A, DESI1, DGCR6L, DHRS9, DHX58, DNAAF1, DNAJA1, DNAJB6, DNAJC7, DNPH1, DOK2, DPEP2, DPM3, DPYSL2, DRAM1, DTX3L, DUSP2, DYNLL1, DYNLT1, EBI3, EDN1, EEF1B2, EEF1D, EGLN3, EHD1, EID1, EIF2AK2, EIF3L, EIF4B, EIF4EBP1, ELOB, EMP3, ENG, ENO1, EPSTI1, EREG, ETV3, ETV7, EVI2A, EVI2B, FABP3, FABP5, FAM177A1, FAS, FAU, FBP1, FBXO6, FCER1G, FCGR1A, FCGRT, FCN1, FFAR2, FIS1, FMNL2, FNDC3B, FNIP2, FPR3, FSD1L, FTL, FXYD5, G0S2, GABARAP, GBP1, GBP2, GBP3, GBP4, GBP5, GBP7, GCH1, GGT5, GIMAP4, GIMAP5, GK, GLIPR1, GMFG, GNAI2, GNAQ, GNB4, GOLGA4, GPNMB, GPX1, GPX4, GRAMD1A, GRAMD4, GRN, GSN, GSTP1, GTPBP1, GYPC, H2AZ1, H3-3A, HAPLN3, HCAR3, HCST, HELZ2, HERC5, HERC6, HESX1, HEXB, HLA-A, HLA-B, HLA-C, HLA-DMA, HLA-DMB, HLA-E, HLA-F, HMGB1, HMGN2, HNMT, HSD17B4, HSH2D, ICAM1, IDO1, IDO2, IFI27, IFI27L2, IFI35, IFI44, IFI44L, IFI6, IFIH1, IFIT1, IFIT2, IFIT3, IFIT5, IFITM1, IFITM2, IFITM3, IFNG, IGF2BP2, IL10RA, IL15, IL15RA, IL18BP, IL1B, IL1RN, IL27, IL2RA, IL31RA, IL32, IL4I1, IL7R, INHBA, INSIG2, IRF1, IRF2BP2, IRF4, IRF7, IRF8, IRF9, ISG15, ISG20, JAK2, JAKMIP2, JAML, KARS1, KCNJ2, KIAA0040, KIAA0930, KIF22, KLF6, LAMP3, LAMP5, LAMTOR2, LAMTOR4, LAP3, LCP2, LDLR, LGALS1, LGALS2, LGALS3, LGALS3BP, LGALS9, LILRA3, LILRB1, LILRB4, LIMD2, LIMK2, LIMS1, LIPA, LITAF, LMNB1, LPIN2, LRP1, LRP12, LSM6, LST1, LTA4H, LY6E, LY86, LYN, LYZ, MACROH2A1, MAP3K8, MARCKS, MARCO, MCEMP1, MCOLN2, MEAF6, MICOS10, MIF, MIS18BP1, MNDA, MOB3B, MRPL51, MS4A6A, MSC, MT-ATP6, MT-CO1, MT-CO2, MT-CO3, MT-CYB, MT-ND1, MT-ND2, MT-ND3, MT-ND4, MT-ND4L, MT-ND5, MT1E, MT1F, MT1G, MT1H, MT1M, MT2A, MTF1, MTHFD2, MUC1, MX1, MX2, MYL12A, MYL6, MYO1F, MYO1G, N4BP2L1, NAA38, NABP1, NACA, NAMPT, NAPA, NBN, NCF1, NDUFA1, NDUFA11, NDUFA2, NDUFA3, NDUFB1, NDUFB2, NDUFB7, NDUFB9, NDUFS5, NDUFS6, NEMP1, NFKB1, NFKB2, NFKBIA, NFKBIZ, NIBAN1, NINJ1, NMI, NOP10, NPC2, NRP2, NT5C3A, NUB1, NUDT1, NUP214, NUP62, OAS1, OAS2, OAS3, OASL, OAZ1, OLR1, OPTN, OSBPL9, OST4, OTOA, P2RX4, P4HA1, PABPC4, PARP12, PARP14, PARP9, PARVG, PCGF5, PDCD1LG2, PDE4B, PDE4DIP, PELI1, PET100, PFDN5, PFKFB3, PFKP, PGAP1, PHF11, PID1, PIK3AP1, PIM3, PKIB, PKIG, PLAAT4, PLAUR, PLD3, PLEK, PLSCR1, PLXDC2, PMAIP1, PML, PNPT1, PNRC1, POLR2J, POLR2L, PPA1, PPDPF, PPM1K, PPP1R15A, PPT1, PRAM1, PRCP, PRDX1, PRRG4, PSAP, PSEN1, PSMA2, PSMA4, PSMA5, PSMA6, PSMB10, PSMB8, PSMB9, PSME1, PSME2, PSTPIP2, PTGER4, PTGS2, PTMA, PTPN1, PTPN2, PYCARD, RAB29, RAB3D, RAB8A, RAB8B, RAP2B, RAPGEF2, RBCK1, RBM7, RCBTB2, RCN1, RELA, RFTN1, RGL1, RGS2, RHEBL1, RHOF, RHOH, RIGI, RILPL2, RIN3, RIPK2, RNASE1, RNASE6, RNF114, RNF130, RNF19B, RNF213, RNF7, RPL10, RPL10A, RPL11, RPL13A, RPL14, RPL15, RPL18A, RPL19, RPL21, RPL22, RPL23, RPL23A, RPL24, RPL26, RPL27, RPL27A, RPL29, RPL3, RPL30, RPL31, RPL32, RPL34, RPL35, RPL35A, RPL36, RPL36A, RPL37, RPL37A, RPL38, RPL39, RPL4, RPL41, RPL5, RPL6, RPL7, RPL7A, RPL8, RPL9, RPLP0, RPLP1, RPLP2, RPS10, RPS11, RPS12, RPS13, RPS14, RPS15A, RPS16, RPS18, RPS19BP1, RPS21, RPS23, RPS24, RPS25, RPS26, RPS27, RPS27A, RPS28, RPS29, RPS3, RPS3A, RPS4X, RPS5, RPS6, RPS7, RPS8, RPS9, RSAD2, RSU1, S100A4, S100A6, SAMD4A, SAMD9, SAMD9L, SAMSN1, SAR1A, SAT1, SDC2, SDC4, SELENOH, SEMA4A, SERF2, SERPINA1, SERPINB9, SERPING1, SFT2D2, SGK1, SH3BGRL, SH3BGRL3, SH3KBP1, SHFL, SIGLEC1, SIVA1, SLAMF1, SLAMF7, SLC25A37, SLC25A6, SLC2A3, SLC2A6, SLC31A2, SLC38A5, SLC39A8, SLC41A1, SLC41A2, SLC44A1, SLC7A5, SLFN5, SMDT1, SNX10, SOCS3, SOD2, SORL1, SP100, SP110, SPARC, SPATS2L, SQOR, SRGN, SRI, SRPK2, SSTR2, ST13, ST3GAL6, STAT1, STAT2, STAT3, STK17A, STMP1, STOM, STX10, STX11, SUCNR1, SYNPO2, TANK, TAP1, TAP2, TAPBP, TBK1, TBXAS1, TDRD7, TFEC, TGM2, TIFA, TIMM8B, TIMP2, TKT, TLR5, TMA7, TMEM106A, TMEM140, TMEM14C, TMEM256, TMEM38B, TMSB4X, TNF, TNFAIP2, TNFAIP3, TNFAIP6, TNFAIP8, TNFSF10, TNFSF13B, TNIP1, TNIP3, TNNT1, TOMM7, TPT1, TRAF1, TRAFD1, TRAPPC1, TREM2, TREX1, TRIM14, TRIM22, TRIM25, TRIP10, TRMT1, TSPO, TXN, TXNIP, TYMP, TYROBP, UBA52, UBC, UBD, UBE2L6, UBE2Z, UBL5, UBXN11, UQCR10, UQCR11, UQCRB, UQCRH, UQCRQ, USP18, VAMP5, VAMP8, VAT1, VCAN, VSIR, WARS1, WDR83OS, WSB1, XAF1, XRN1, YBX1, ZBED11, ZBP1, ZBTB43, ZC3H12A, ZC3HAV1, ZFP36L1, ZFP36L2, ZNF267, ZNFX1, ZNHIT1, ZYX

Column: ppat.1008408.s005.xlsx-NK_cells-Ensembl_ID
Genes (1259): AAMP, ABHD2, ABT1, ACAP1, ACP1, ACTB, ACTN4, ACTR2, ACTR3, ADAM17, ADAM19, ADAM28, ADAR, ADGRE5, ADGRG3, ADRM1, AHI1, AIDA, AK2, AK4, AKAP13, AKAP9, AKNA, ALDOA, ALOX5AP, ANAPC10, ANAPC11, ANAPC16, ANKRD12, ANP32E, ANXA2, ANXA2R, AOAH, AP2B1, AP3S1, APH1A, APMAP, APOBEC3C, APOBEC3G, APOL1, APOL2, APOL6, ARAP2, ARF1, ARF4, ARF6, ARFGAP2, ARFGAP3, ARGLU1, ARHGAP30, ARHGDIA, ARHGDIB, ARHGEF3, ARID4B, ARID5A, ARL4C, ARL6IP1, ARL6IP4, ARL6IP5, ARLN, ARPC1B, ARPC3, ARPC4, ARPC5, ARPC5L, ARPP19, ARRB2, ATF4, ATG12, ATM, ATOX1, ATP5F1A, ATP5F1B, ATP5MC1, ATP5MC2, ATP5MC3, ATP5MG, ATP5MJ, ATP5MK, ATP5PF, ATP6V0B, ATP6V0E1, ATP6V1E1, ATP6V1F, ATP6V1G1, ATP8B4, AUP1, AURKAIP1, AZI2, B2M, B4GALT5, BAK1, BANF1, BATF, BATF3, BAZ1A, BBIP1, BBX, BCAS2, BCL2L1, BCL2L14, BCLAF1, BET1, BHLHE40, BIN2, BLOC1S1, BLOC1S2, BNIP3, BNIP3L, BOLA3, BPGM, BRD2, BSG, BST2, BTF3, BTG1, BUB3, BUD31, BZW1, C11orf58, C19orf25, C19orf53, C1D, C1GALT1, C6orf62, CALCOCO2, CALM1, CALM3, CALR, CANX, CAP1, CAPZA1, CAPZA2, CAPZB, CARD16, CARHSP1, CASP1, CASP4, CASP7, CAST, CCDC12, CCDC167, CCDC69, CCNC, CCND2, CCND3, CCNI, CCR1, CCR7, CCT4, CCZ1, CCZ1B, CD164, CD226, CD247, CD274, CD300A, CD37, CD38, CD44, CD47, CD48, CD52, CD53, CD58, CD68, CD69, CD7, CD74, CD96, CD99, CDC26, CDC37, CDC42SE1, CDC42SE2, CDC73, CDK2AP2, CDK6, CDKN1A, CEBPG, CFAP20, CFL1, CFLAR, CHCHD2, CHCHD7, CHD2, CHMP4A, CHMP5, CHRNB1, CHST12, CIB1, CIRBP, CISD2, CKLF, CKS2, CLDND1, CLEC2D, CLIC1, CMC1, CMPK2, CMTM6, CNBP, CNDP2, CNP, COA4, COMMD1, COMMD3, COMMD6, COPB1, COPB2, COPE, COPG1, COPS6, COPS9, COPZ1, COQ10B, COX14, COX17, COX4I1, COX5B, COX6A1, COX6B1, COX6C, COX7A2, COX7B, COXFA4, COXFA4L3, CRBN, CREB3, CREM, CRIPT, CSDE1, CSNK1A1, CSNK2B, CST7, CSTB, CTSC, CTSD, CTSS, CUTA, CWC15, CWF19L2, CXCL10, CXCL8, CXCR4, CYB5B, CYB5R4, CYBC1, CYCS, CYLD, CYRIB, CYSTM1, CYTH2, CYTIP, DAD1, DARS1, DAZAP2, DBI, DBNL, DCTPP1, DCXR, DDA1, DDT, DDX21, DDX46, DDX5, DDX60, DDX60L, DECR1, DENND10, DENND2D, DERL1, DERL2, DESI1, DGUOK, DHRS7, DHX36, DHX58, DNAJA1, DNAJB11, DNAJB14, DNAJB6, DNAJB9, DNAJC15, DNAJC3, DNAJC8, DNMT1, DNPEP, DNTTIP2, DOCK10, DOK2, DPM1, DRAP1, DTHD1, DTX3L, DUSP10, DUSP4, DYNLL1, DYNLRB1, DYNLT1, ECE1, EDF1, EEF1A1, EEF1B2, EEF1D, EEF2, EFHD2, EGR2, EHD4, EIF1AY, EIF2AK2, EIF2S2, EIF3A, EIF3D, EIF3E, EIF3F, EIF3G, EIF3H, EIF3J, EIF3K, EIF3L, EIF3M, EIF4A2, EIF4B, EIF4G2, EIF4H, EIF5, EIF5A, EIF5B, EIF6, ELF1, ELOA, ELOB, ELOC, EMC6, EML4, ENDOD1, ENO1, ENSA, ENTPD1, ENY2, EOMES, EPC1, EPSTI1, ERAP2, ERLEC1, ETF1, ETNK1, ETV7, EVI2B, EWSR1, EXOC7, EXOSC8, EXOSC9, EZR, FAM107B, FAM133B, FAM162A, FAM3C, FAS, FASLG, FAU, FBXO6, FCER1G, FDPS, FEN1, FES, FEZ1, FGFBP2, FIS1, FKBP11, FKBP1A, FKBP2, FKBP3, FKBP8, FLOT1, FNDC3B, FRMD4B, FTH1, FTL, FUBP1, FURIN, FUS, FXYD5, GABARAPL2, GADD45B, GAPDH, GBP1, GBP2, GBP3, GBP4, GBP5, GBP7, GCC2, GCH1, GET3, GIMAP4, GIMAP5, GLIPR2, GLRX, GMFG, GNA15, GNG2, GNG5, GNLY, GOLGA4, GOLGB1, GORASP2, GPBP1, GPR65, GPR84, GPSM3, GPX1, GPX4, GRPEL1, GSDMD, GSTK1, GSTP1, GTF3C6, GUK1, GYPC, GZMA, GZMB, GZMH, GZMM, H2AZ1, H3-3A, H3-3B, HAPLN3, HAVCR2, HAX1, HCST, HDDC2, HELZ2, HERC5, HERC6, HERPUD1, HIF1A, HIGD1A, HIGD2A, HILPDA, HINT1, HLA-A, HLA-B, HLA-C, HLA-E, HLA-F, HM13, HMGB1, HMGB2, HMGXB4, HNRNPA2B1, HNRNPA3, HNRNPC, HNRNPDL, HNRNPF, HNRNPK, HNRNPM, HNRNPU, HOPX, HSBP1, HSH2D, HSP90AA1, HSP90B1, HSPA5, HYOU1, ID2, IDI1, IER3, IER3IP1, IFI16, IFI27L2, IFI35, IFI44, IFI44L, IFI6, IFIH1, IFIT1, IFIT2, IFIT3, IFIT5, IFITM1, IFITM2, IFITM3, IFNG, IFT25, IGF2R, IK, IL12RB2, IL15RA, IL18RAP, IL1RN, IL26, IL2RA, IL2RB, IL2RG, IL4R, IQGAP1, IRF1, IRF2, IRF7, IRF8, IRF9, ISCA2, ISG15, ISG20, ITGAE, ITGB1, ITGB1BP1, ITGB2, ITK, IVNS1ABP, JPT1, JTB, KGD4, KLF6, KLHL24, KLRB1, KLRC1, KLRD1, KLRF1, KLRG1, KMT2E, KPNB1, KRTCAP2, L3HYPDH, LAG3, LAMP3, LAMTOR1, LAMTOR2, LAMTOR4, LAMTOR5, LAP3, LAPTM5, LBHD1, LCK, LCP1, LDHA, LDHB, LDLR, LEPROTL1, LGALS3, LGALS9, LIMD2, LIMK2, LITAF, LMAN1, LMAN2, LMO4, LNPEP, LPIN2, LRPAP1, LRR1, LRRC59, LSM1, LSM2, LSM3, LSM6, LSM8, LSP1, LTA, LTAP1, LUC7L3, LY6E, LYAR, LYPLA2, MAGOH, MAGOHB, MAGT1, MANF, MAP3K8, MAPK1, MARS1, MASTL, MATK, MAX, MBD4, MBNL1, MCL1, MCTP2, MCTS1, MDH2, MED10, MED28, MED30, MED8, MEI1, MESD, METRNL, MGAT1, MICOS13, MIEN1, MIER1, MIF, MIS18BP1, MLLT11, MMADHC, MOB1A, MORF4L1, MOV10, MRFAP1, MRPL13, MRPL14, MRPL27, MRPL28, MRPL33, MRPL47, MRPL49, MRPL50, MRPL51, MRPL52, MRPS11, MRPS15, MRPS18A, MRPS18C, MRPS6, MRPS7, MSMO1, MSN, MT1X, MT2A, MTDH, MTHFD2, MTLN, MTPN, MX1, MX2, MXD1, MYDGF, MYL12A, MYL12B, MYL6, MYO1F, N4BP1, N4BP2L2, NABP1, NACA, NAMPT, NANS, NAP1L1, NAPA, NASP, NBN, NCALD, NCOA3, NCOA7, NDFIP2, NDUFA1, NDUFA12, NDUFA13, NDUFA6, NDUFA9, NDUFAB1, NDUFAF3, NDUFB1, NDUFB10, NDUFB11, NDUFB2, NDUFB4, NDUFB8, NDUFC1, NDUFC2, NDUFS5, NDUFS6, NDUFS7, NDUFS8, NDUFV2, NEXN, NFKB1, NFKBIA, NFKBIZ, NGLY1, NHLRC3, NKG7, NMI, NOL7, NONO, NOP10, NPM1, NR1H2, NRBP1, NT5C3A, NUB1, NUCB1, NUCB2, NUCKS1, OAS1, OAS2, OAS3, OASL, OPTN, ORMDL1, ORMDL2, OSTC, OSTF1, P2RX5, P4HA1, P4HB, PABPC1, PAIP2, PAPOLA, PARK7, PARP1, PARP10, PARP11, PARP12, PARP14, PARP8, PARP9, PAXX, PCBP1, PCGF5, PCNP, PDAP1, PDCD4, PDCD5, PDCD6, PDE4B, PDE4D, PDHA1, PDIA3, PDIA4, PDIA6, PEF1, PET100, PFDN2, PFDN4, PFDN5, PFDN6, PFN1, PGAM1, PGAP1, PGK1, PGM1, PHF11, PHPT1, PIGBOS1, PIK3AP1, PIK3IP1, PIK3R1, PIM1, PIM2, PIP4K2A, PKM, PLAAT4, PLAC8, PLEK, PLGRKT, PLP2, PLSCR1, PMAIP1, PMF1, PML, PNISR, PNN, PNPT1, POLR1D, POLR2C, POLR2E, POLR2F, POLR2H, POLR2J, POLR2K, POLR2L, POMP, PPIB, PPIH, PPM1K, PPP1CA, PPP1R11, PPP1R12A, PPP1R15A, PPP1R2, PPP2R2A, PPP2R5C, PPP4C, PRDM1, PRDX3, PRDX5, PRF1, PRKACB, PRKCH, PRKD2, PRMT1, PRMT2, PRPF38B, PRR13, PRR5, PRRC2C, PSAP, PSD4, PSMA1, PSMA2, PSMA3, PSMA4, PSMA5, PSMA6, PSMA7, PSMB1, PSMB10, PSMB2, PSMB4, PSMB6, PSMB7, PSMB8, PSMB9, PSMC1, PSMC2, PSMC3, PSMC4, PSMC5, PSMD1, PSMD11, PSMD7, PSMD8, PSME1, PSME2, PTGDR, PTGER2, PTGER4, PTGES3, PTMS, PTPN1, PTPN2, PTPN6, PTPN7, PTPRC, PTS, PTTG1, PYHIN1, RAB11A, RAB1A, RAB27A, RAB29, RAB5C, RAB8A, RAB8B, RAB9A, RABAC1, RABGAP1L, RAC2, RACK1, RAD21, RAD23A, RAD9A, RALA, RAMAC, RAP1A, RAP1B, RBBP4, RBCK1, RBIS, RBM23, RBM25, RBM27, RBM3, RBM39, RBM7, RBPJ, RBX1, RER1, RFC1, RGS1, RHOA, RHOC, RHOF, RHOH, RIGI, RNASEH2C, RNF114, RNF181, RNF19A, RNF19B, RNF213, RNF5, ROCK1, ROMO1, RORA, RPA2, RPL10, RPL10A, RPL11, RPL13A, RPL14, RPL15, RPL17, RPL18, RPL18A, RPL19, RPL21, RPL22, RPL22L1, RPL23, RPL23A, RPL24, RPL26, RPL27, RPL27A, RPL29, RPL3, RPL30, RPL31, RPL32, RPL34, RPL35, RPL35A, RPL36A, RPL36AL, RPL37, RPL38, RPL39, RPL4, RPL41, RPL5, RPL6, RPL7, RPL7A, RPL8, RPL9, RPLP2, RPN2, RPS10, RPS11, RPS13, RPS14, RPS15, RPS15A, RPS16, RPS18, RPS19, RPS2, RPS20, RPS21, RPS23, RPS25, RPS27, RPS27A, RPS27L, RPS28, RPS3, RPS3A, RPS4X, RPS4Y1, RPS5, RPS6, RPS6KA1, RPS7, RPS8, RPS9, RPSA, RSAD2, RSL24D1, RSRC2, RSRP1, RTF1, RTP4, RUNX3, RWDD1, S100A11, S100A4, S100A6, SAMD9, SAMD9L, SAMHD1, SAMSN1, SAP18, SAP30BP, SAR1A, SAR1B, SARAF, SARS1, SAT1, SATB1, SCAF11, SCP2, SDF2L1, SDHB, SDHC, SEC11C, SEC13, SEC24D, SEC61A1, SEC61B, SEC61G, SEC62, SELENOF, SELENOH, SELENOK, SELENOS, SELENOT, SELL, SEM1, SEMA4D, SEPTIN2, SEPTIN7, SERPINB1, SERPINB9, SERTAD1, SETX, SF1, SF3B2, SF3B6, SFPQ, SFT2D1, SH2D1A, SH2D2A, SH3BGRL3, SH3BP5, SH3GLB1, SHFL, SKAP1, SKP1, SLA2, SLAMF7, SLC16A3, SLC25A3, SLC25A6, SLC2A3, SLC35B1, SLC38A1, SLC38A5, SLC39A7, SLC3A2, SLC71A1, SLFN12, SLFN13, SLFN5, SLIRP, SMARCA5, SMCHD1, SMDT1, SNAPIN, SNF8, SNRNP27, SNRNP35, SNRPA, SNRPB, SNRPB2, SNRPD1, SNRPD2, SNRPF, SNRPG, SNU13, SNX10, SNX6, SON, SORL1, SP100, SP110, SP140, SPATS2L, SPCS1, SPCS2, SPCS3, SQLE, SQOR, SRA1, SRGN, SRI, SRP19, SRP54, SRP72, SRPRA, SRRM1, SRSF11, SRSF3, SRSF5, SS18L2, SSBP1, SSNA1, SSR1, SSR2, SSR3, SSR4, ST13, STAG3, STAP1, STAT1, STAT2, STAT3, STAT4, STAU1, STIP1, STK17B, STK4, STOM, STX11, SUB1, SUMO1, SUMO2, SUPT5H, SURF4, SYF2, SYTL3, SZRD1, TAF13, TAF7, TAGAP, TAGLN2, TANK, TAOK3, TAP1, TAP2, TAPBP, TARS1, TAX1BP1, TBCA, TBCB, TBPL1, TBX21, TCEA1, TCF25, TDG, TES, TFG, THOC7, TIMD4, TIMM8B, TIMMDC1, TINF2, TLE4, TLE5, TLN1, TMA7, TMBIM4, TMBIM6, TMCO1, TMED10, TMED2, TMED5, TMED9, TMEM126A, TMEM126B, TMEM141, TMEM167A, TMEM170A, TMEM208, TMEM230, TMEM243, TMEM258, TMEM50A, TMEM59, TMSB10, TMX1, TMX2, TNFAIP3, TNFAIP8, TNFRSF18, TNFRSF1B, TNFRSF4, TNFRSF9, TNFSF10, TNFSF13B, TNFSF4, TNIP1, TOMM7, TOP1, TOR1AIP1, TPD52, TPI1, TPM3, TPM4, TRA2B, TRAF1, TRAF3IP3, TRAFD1, TRAM1, TRANK1, TRAPPC1, TRAPPC4, TREX1, TRIAP1, TRIM22, TRIM25, TRIM38, TRIM5, TRMT112, TSC22D4, TSLIG1, TTC19, TUBA1B, TUBB, TUBB4B, TXN, TXNDC15, TXNDC17, TYMP, TYROBP, U2AF1, U2SURP, UBA52, UBALD2, UBB, UBC, UBE2A, UBE2D3, UBE2F, UBE2I, UBE2L3, UBE2L6, UBE2V2, UBE2Z, UBXN1, UBXN4, UFC1, UFM1, UPF2, UPP1, UQCR10, UQCR11, UQCRB, UQCRH, UQCRQ, USP1, USP15, USP16, USP18, USP8, UXT, VAMP2, VAMP5, VAMP8, VASP, VBP1, VCP, VDAC1, VKORC1, VMP1, VPS29, VPS37B, VTI1B, WARS1, WAS, WASF2, WBP11, WDR1, WDR83OS, WIPF1, WSB1, XAF1, XBP1, XRCC5, XRN1, YWHAB, YWHAE, YWHAQ, ZBP1, ZBTB32, ZC3H12A, ZC3H15, ZCRB1, ZEB2, ZFP36, ZFP36L1, ZMAT2, ZNF267, ZNF292, ZNFX1, ZRANB2
